Source: Rummagene, which extracts columns of genes from supplementary tables. Genes are given as human symbols even where the study used another organism, and not in the table's order.

Genes (12): CYP2D6 CYP2E1 CYP3A4 CYP4A11 DUOX1 DUOX2 MPO NOX1 NOX3 NOX4 NOX5 XDH
Column: 11658_2024_Article_570.nxml-Table_1-Name

Paper: PMC11017617
